Gene lists read by software from the paper's tables and supplementary files (Rummagene). Names were converted to human gene symbols, whatever the organism studied; row order is not kept.

Genes (145): BCL9L, BTBD3, RBPJ, LRRC58, DTX1, IFIT1, RRM1, EPSTI1, TNFRSF10D, TTN, ARHGAP11A, SLFN13, EEF2K, TSLIG3B, ARRDC4, GRAMD1B, LRRC37A, CCR5, DUSP4, ZNF462, ZFAT, HSH2D, LZTS1, S100A9, CCDC50, CMPK2, WDFY1, HDGFL3, IFIT5, NFKBIE, SEMA3G, GSTP1, NDC80, SRD5A3, WASHC1, PKD2, CXCR3, ATP7A, TREML2, FBLN5, MMP28, GPA33, VCF1, CKAP4, KCNN4, IL18RAP, ICOS, SESN3, CTLA4, VWA7, PDE9A, MYD88, GZMK, PLBD1, RELN, MCM6, PRP4K, COL11A2, SIRAL2, SLC35F3, RAB34, GNAL, OASL, LRRC32, CASP3, LAG3, LAIR2, TMT1A, CTIF, GIPR, BMP8B, PRKG2, ARHGEF10, ARL5B, FUT8, RELB, HOMER3, IFFO2, CCR9, HBA2, CYSLTR1, KNTC1, RBP7, KRT72, CCNG2, PLXNA2, IL12RB2, QPCT, BTN3A1, DCTN5, SERF1B, F2R, GPR155, RGPD8, CES1, PFN2, PGAP1, IL22, ACOT9, FAR2, RDH13, NYAP1, RNF19B, SLC26A5, TLR5, CENPE, THEMIS2, TENT5C, MCOLN2, NUDT2, EPS8, PARP9, ADARB2, CLMB, YWHAG, ARHGAP32, CDK5R1, NFKBIA, CD109, ASB13, DYNLL2, IFI16, FAM89A, PAPSS2, BAHD1, SLC2A3, ISM1, GUCY2D, LRRC37A2, CHMP7, TOX, SESN1, FBXO5, KRT73, TGFA, LPIN1, CDH20, EIF5AL1, SOCS3, FAM149A, CBLN3, DCAF4, NEFL, SLITRK5, TAPBPL
Column: 42003_2022_3537_MOESM5_ESM.xlsx-Worksheet_1-Differentially_expressed_genes_in_COV_vs_CUN_CD4_TCM_cells
Caption: By analysing the differentially expressed genes (DEGs), we observed that a set of **2**  Supplementary Data 2

Genes (102): GLT1D1, SLC24A4, PTAFR, EDA, AOAH, CDC42EP3, FCHSD1, PADI2, CD300LB, ARHGAP33, USP11, CSF3R, PHLDA3, KLRG1, TTC9, IL6R, SLC8A1, MNDA, SLC22A17, P3H3, PIF1, PLD4, EPHB4, TMEM259, HERC5, MCM6, COL9A2, MAN2A2, COL6A1, DSEL, KRT72, NFAM1, HSH2D, PKMYT1, ERAP1, ADARB2, REC8, IFI27, CD93, CBL, KRT73, LOC400499, MYCL, CYP27A1, FGL2, SERTAD2, PAWR, CDA, HVCN1, NREP, COL1A1, SIGLEC5, QPCT, BASP1, SNX18, LYZ, BCL9L, LRRK2, GPA33, MEFV, CDC42BPA, RBP7, PILRB, LILRA2, ZNF532, CD300LF, NRROS, PECAM1, P2RY2, ADTRP, ARPIN, UNC119B, MPEG1, DENND3, ULK1, IFFO2, NEIL1, NLRP12, APC, BTBD3, LAMC3, MYB, CENATAC, ORC1, ARHGEF40, GREM2, PLBD1, ALDH1A1, NMT2, IGFBP4, ZMAT3, PIM1, MX1, ZNF462, NFE2, AFF2, FCGR2A, LAG3, ASXL2, IL16, CALY, LILRA5
Column: 42003_2022_3537_MOESM5_ESM.xlsx-Worksheet_2-Differentially_expressed_genes_in_COV_vs_HOV_CD4_TCM_cells
Caption: By analysing the differentially expressed genes (DEGs), we observed that a set of **2**  Supplementary Data 2

Genes (96): YWHAG, TLR8, UPP1, ARHGEF10L, AXIN2, ABCG1, MYOF, KLHL21, PRG4, MEFV, CCNG2, LRRK2, HSPA2, ZNF703, ZEB2, SULF2, LRP1, SIGLEC5, PIM1, CD74, ARPIN, HCAR3, SLITRK5, HIC1, SIRPB1, TBX21, PRAM1, MIDN, NR4A1, CD93, SESN1, CCR9, HBA2, NRARP, FGD2, EDA, RAB3A, ZNF469, MAP3K1, IFI27, FGL2, NLRP12, CYP1B1, RASSF4, NRROS, SLC2A3, BATF, SPMIP8, PECAM1, CYBRD1, CIITA, SLC38A2, SLC2A14, MB21D2, TNIP2, PLXNB2, MS4A6A, HCAR2, NFE2, P2RY2, ADAP1, RXRA, SLC35F3, HBA1, HLA-DQB1, ARHGAP26, CSF2RA, CSF2RB, FZD7, TGFBI, JUP, ADAMTSL4, MYCL, IFIT5, CD300LB, LRRC37A2, H1-4, BAMBI, GRAMD1B, TREML2, AOAH, TTYH3, MNDA, MEX3B, H1-2, CEBPA, H1-3, CD300C, IER3, EGR2, LRRC37A, PLOD1, CDKN1A, DDX43, TXNIP, SRC
Column: 42003_2022_3537_MOESM5_ESM.xlsx-Worksheet_3-Differentially_expressed_genes_in_CUN_vs_HUN_CD4_TCM_cells
Caption: By analysing the differentially expressed genes (DEGs), we observed that a set of **2**  Supplementary Data 2

Genes (52): IPCEF1, EPHB4, CEBPA, INSR, ZNF404, PAWR, RPRD2, EPB41L4A, PPP1R2C, LIMS1, MED1, ZNF628, PAQR8, COL6A1, ADARB2, ATF4, LAMB2, POFUT3, CALY, LMTK3, UGDH, SLC2A3, SLC22A17, EGR2, CDH20, SP4, ADAMTS10, ARHGAP32, GPA33, TSPAN5, SLC35F3, COL1A1, CHI3L2, SRSF5, PLCL1, TENT5A, ST6GAL1, TMOD3, ZNF532, KCNQ1, DLL1, ULK1, ZNF703, ATG4D, H1-3, ERAP1, ARHGAP33, ZNF780A, D2HGDH, TDRKH, PRR14L, CELSR1
Column: 42003_2022_3537_MOESM5_ESM.xlsx-Worksheet_4-Differentially_expressed_genes_in_HOV_vs_HUN_CD4_TCM_cells
Caption: By analysing the differentially expressed genes (DEGs), we observed that a set of **2**  Supplementary Data 2

Paper: PMC9203559
